Paper: PMC12674255
Gene lists read by software from the paper's tables and supplementary files (Rummagene). Names were converted to human gene symbols, whatever the organism studied; row order is not kept.

Column: LABT_35_2396414.nxml-Table_3-Genesa
Genes (8): ACOX1, CPT2, FAS, GAPDH, NFE2L1, SCD, TFAM, UCP2
